Paper: PMC11404513
Gene lists read by software from the paper's tables and supplementary files (Rummagene). Names were converted to human gene symbols, whatever the organism studied; row order is not kept.

Column: pgae355_supplementary_data.docx-0-Target
Genes (6): CD44 GAPDH ITGB1 MMP2 MMP9 ZEB1
